Paper: PMC9125849
Gene lists read by software from the paper's tables and supplementary files (Rummagene). Names were converted to human gene symbols, whatever the organism studied; row order is not kept.

Column: 12967_2022_Article_3437.nxml--Receptors
Caption: recognition represses the stimulation of NK cells and prevents them attacking the body [13, 89–9**2**]  The activating receptors of NK cellsCD224CD158hCD158jCD158iCD158e2CD158dCD335CD336CD337CD16CD226CD319NoCD96CD27CD159cCD314
Genes (10): KIR2DS1, KIR2DS4, KIR3DS1, KIR2DL4, SLAMF6, KIR2DS2, CD96, CD226, CD27, SLAMF7

Column: 12967_2022_Article_3437.nxml--CD
Genes (10): KLRC2, CD226, NCR3, NCR2, SLAMF7, CD96, KLRK1, NCR1, CD27, GGT1
